Paper: PMC5695389
Source: Rummagene, which extracts columns of genes from supplementary tables. Genes are given as human symbols even where the study used another organism, and not in the table's order.

Column: bmjopen-2017-017504.nxml--Model
Caption: In addition to the full model (IC1 in **table 2**)  Survival analysis dementia in Lewy bodies compared with Alzheimer’s dementiaC1C2C3C4IC1†D1D2D3D4ID1
Genes (6): C4A, C3, ID1, DIO3, C2, DIO2
